Paper: PMC10873941
Gene lists read by software from the paper's tables and supplementary files (Rummagene). Names were converted to human gene symbols, whatever the organism studied; row order is not kept.

Column: 12943_2024_1950_MOESM2_ESM.xlsx-Sheet1-Unnamed_0
Genes (255): ABCA13, ABLIM2, ACTL8, ADM2, ADORA2A, ADRA1B, AKAP12, ALDOC, ALOX5AP, AMIGO3, ANKRD23, ANKRD65, ANO1, ANPEP, AREG, ARHGEF6, ARID3C, ARMC5, ARR3, ASGR2, ATF3, ATF5, ATP13A4, ATP4B, BAAT, BACH2, BBS5, BLNK, BNIP3L, BTK, BUB1B-PAK6, C1orf53, C4BPB, CA9, CALCR, CASP1, CCKBR, CCN1, CCN4, CCR1, CCR7, CD248, CD274, CD300C, CDH23, CDH26, CEMIP, CHAC1, CHIA, CHSY3, CIMIP5, CLDN16, CLEC19A, CLEC2B, CLIC5, CLRN3, CMYA5, CNTN2, CORO7-PAM16, CPNE9, CRHR2, CSF2, CYP11A1, CYTIP, DDIT3, DDR2, DIRAS2, DLX2, DNAH6, DNAH9, DUSP1, DUSP5, EGLN3, EGR1, EGR2, EPHA3, EPPK1, EPS8L1, EPX, EREG, ERICH2, ESR2, FAM110D, FAM153A, FAM162A, FAM228A, FER1L5, FES, FGF3, FGG, FOS, FOXC2, FUT1, GAL3ST1, GATA2, GBE1, GDF15, GJA1, GLI1, GNAZ, GOLGA8G, GPR146, GRIN2B, GRM8, GTF2IRD2B, GUCA1B, GUCY1A2, H2BC21, H4C5, HCN1, HEPH, HEPHL1, HOXA4, HOXB4, HS3ST3A1, HSPA6, IBA57, IGFBP3, IGFL2, IGFLR1, IGSF6, IL12A, IL1B, IQUB, IRF9, ITGAL, ITGBL1, ITIH2, ITIH4, JDP2, KCNH1, KCP, KDM7A, KLF15, KLF6, KLHDC7A, KLHL14, KPRP, KRTAP5-2, LAG3, LANCL2, LPAR5, LRRC24, LRRN1, LRRN4CL, LTK, LURAP1L, MAFB, MAPK4, MCOLN2, MEFV, MMP1, MMRN2, MYOZ1, NAT8, NDRG1, NEK5, NIBAN3, NIPSNAP3B, NR1D1, NRIP1, NSDHL, NXNL2, OR12D2, OR2AT4, OR2H2, OR4C6, OTOGL, P2RY6, P4HA1, PCDHB4, PCNX2, PDE1A, PER1, PFKFB4, PLA2G4A, PLOD2, PNMA3, PPFIA4, PRDM16, PRRG2, PRUNE2, PTGES3L-AARSD1, PTPN5, PTPRCAP, PTPRH, PTPRN, RARRES2, RASGEF1B, RASL11B, RCBTB2, RENBP, RGS7BP, RIMKLA, RNASE13, RSPO3, RUBCNL, SEMA5B, SERPINB8, SFTPA1, SGTB, SHBG, SIGLEC15, SIX4, SLC35F1, SLC38A2, SLC4A9, SLC5A4, SLC6A12, SLC6A3, SLC7A11, SLC9C1, SNAP25, SOAT2, SOCS1, SOWAHA, SOWAHD, SPACDR, SPDEF, SPRED3, SPX, ST6GALNAC3, SV2B, TCP10L, TF, TFEC, TGM5, TLR9, TMEM171, TMEM37, TNFSF15, TNFSF8, TPTE2, TREH, TRIM15, TSLP, TXNIP, UGT1A1, UGT2B7, UPK2, UTS2B, VAV3, VSIG10L2, WDR72, WDR93, WFIKKN1, ZBTB3, ZC3H11A, ZFP37, ZFP57, ZMYND15, ZNF154, ZNF575, ZNF784, ZSWIM5
